Source: Rummagene, which extracts columns of genes from supplementary tables. Genes are given as human symbols even where the study used another organism, and not in the table's order.

Genes (2449): AADACL4 AADAT AAR2 ABCA12 ABCA13 ABCA2 ABCB5 ABCB9 ABCC12 ABCD2 ABHD4 ABHD5 ABHD6 ABL1 ABO ABR ABRA ABRACL ABRAXAS1 ABT1 ABTB3 ACACA ACACB ACADSB ACAN ACAP2 ACBD4 ACHE ACKR3 ACKR5 ACO2 ACOT11 ACOT12 ACOT7 ACOXL ACTB ACTL7B ACTR2 ACVR1 ACVR2A ADA2 ADAM17 ADAM22 ADAMTS12 ADAMTS16 ADAMTS17 ADAMTS6 ADAMTS9 ADAMTSL1 ADAMTSL3 ADAR ADARB1 ADARB2 ADCK1 ADCY1 ADCYAP1R1 ADGRB3 ADGRD1 ADGRE1 ADGRF4 ADGRG1 ADGRL4 ADK ADPRH ADPRS ADRB1 ADTRP AEBP2 AFDN AFF3 AFG1L AGAP1 AGBL1 AGBL4 AGRN AIG1 AIMP1 AIRIM AKAP1 AKAP5 AKAP6 AKNAD1 AKT3 ALAD ALDH1A2 ALDH1L2 ALDOC ALG10 ALOX5 ALPK1 AMFR AMOTL1 AMPD3 ANAPC10 ANGPT1 ANK2 ANKMY1 ANKRD12 ANKRD18B ANKRD29 ANKRD37 ANKS1B ANO3 ANO4 ANO5 ANP32E ANTXRL ANXA13 ANXA5 AOAH AP1S3 AP2A1 AP2A2 AP2S1 AP3B1 APBA1 APBA2 APBB1IP APBB2 APBB3 APIP APLNR APOL2 APOL5 APP APRT AQR ARAP2 ARAP3 ARG1 ARHGAP10 ARHGAP12 ARHGAP20 ARHGAP22 ARHGAP23 ARHGAP24 ARHGAP26 ARHGAP35 ARHGEF10 ARHGEF10L ARHGEF28 ARHGEF7 ARID2 ARID3B ARID5A ARK2C ARL15 ARL3 ARL4C ARL6IP6 ARMC7 ARMC9 ARMH3 ARMH4 ARPP19 ARRB1 ARSB ASAP1 ASB1 ASCC3 ASCL3 ASIC2 ASIP ASPH ASPNAT ASPRV1 ASPSCR1 ASXL3 ATG14 ATG16L1 ATG2A ATIC ATL1 ATP10A ATP10B ATP13A5 ATP2B1 ATP2B2 ATP5F1D ATP5MC2 ATP5PD ATP6V0B ATP6V1G1 ATP8A1 ATP8A2 ATPSCKMT ATXN1 ATXN7L3B AUTS2 AZIN2 B3GALT5 B3GAT2 B3GLCT B3GNT7 B4GALNT2 B4GALNT3 B4GALT5 BABAM2 BACE1 BAIAP2L1 BAK1 BANP BASP1 BAX BBS9 BCAR1 BCAR3 BCAS1 BCAS3 BCDIN3D BCHE BCKDHB BCL2L14 BCL6 BDH2 BEND3 BET1 BHMT BIN1 BLNK BMAL1 BMI1 BMP2 BMPR1B BMPR2 BORA BORCS8-MEF2B BPGM BPHL BRD1 BRD10 BRD3OS BRF1 BRI3 BRMS1L BROX BRSK1 BSCL2 BTBD18 BTF3L4 BTG3 BTNL8 BTRC BUD13 C10orf53 C10orf67 C12orf43 C12orf60 C12orf75 C13orf46 C14orf132 C14orf93 C16orf78 C1GALT1 C1GALT1C1 C1QTNF5 C1orf185 C1orf52 C1orf94 C2orf92 C3 C3orf18 C4orf33 C5orf47 CAB39L CABIN1 CACNA1B CACNA1C CACNA1D CACNA1E CACNB2 CACNG2 CACNG6 CACUL1 CADM1 CADPS CALML6 CAMK2A CAMK2D CAMKMT CAMLG CAMTA1 CAP2 CAPN1 CAPN3 CAPRIN1 CAPSL CARD14 CASD1 CASQ2 CASZ1 CAT CAVIN4 CBR4 CBX4 CC2D2A CCAR1 CCDC126 CCDC141 CCDC170 CCDC171 CCDC172 CCDC178 CCDC179 CCDC188 CCDC43 CCDC57 CCDC60 CCDC7 CCDC70 CCDC83 CCDC97 CCDC9B CCER1 CCL21 CCL26 CCND1 CCNY CCP110 CCR6 CCR7 CCSER2 CCT5 CCT8 CCZ1B CD2 CD24 CD247 CD2AP CD320 CD34 CD47 CD55 CD5L CD69 CD70 CD96 CDC14C CDC40 CDC42 CDC42BPB CDC7 CDCA5 CDCP1 CDH10 CDH12 CDH18 CDH20 CDH22 CDH23 CDH4 CDH7 CDH8 CDHR2 CDIN1 CDK14 CDK15 CDK19 CDK5R2 CDK5RAP2 CDKL1 CDKN1B CDKN3 CDR2L CDS2 CEACAM1 CEACAM20 CECR2 CELA2B CELF3 CELF4 CELF6 CEMIP2 CENPA CEP128 CEP131 CEP170B CEP85 CEP89 CEPT1 CERS5 CETN1 CFAP107 CFAP206 CFAP276 CFAP410 CFAP44 CFAP74 CFAP90 CFAP95 CGA CHCHD3 CHCHD7 CHCT1 CHD4 CHD6 CHLSN CHRAC1 CHRNA6 CHRNA7 CHST11 CHST9 CHSY3 CHUK CIBAR1 CIMAP2 CIMIP6 CIT CITED2 CKAP5 CKLF-CMTM1 CKS1B CLASP1 CLCA4 CLDN18 CLDN5 CLDND1 CLEC10A CLEC19A CLEC2D CLEC3B CLIP2 CLK2 CLMB CLRN1 CLSTN2 CLXN CMTM4 CMYA5 CNBD1 CNGA2 CNIH3 CNMD CNP CNTLN CNTN3 CNTN6 CNTNAP2 COBL COG5 COL22A1 COL25A1 COL28A1 COL4A3 COMMD1 COPS5 COPZ1 CORO1C CORO2B CORT COX7B2 CPA6 CPEB3 CPHXL CPLANE1 CPLX4 CPN1 CPNE4 CPNE5 CPO CPPED1 CPSF2 CPT1A CPZ CR1 CRACD CRACR2A CRBN CREB5 CREBBP CRIM1 CRISP2 CRLF2 CRNN CRTAP CRY1 CRYAA CSGALNACT2 CSMD1 CSMD2 CSMD3 CSNK1D CSNK1G1 CSNK2A2 CSNK2A2IP CSPG4 CST3 CST5 CSTF2T CSTPP1 CTNNA1 CTNNBL1 CTNND1 CTSB CTSC CTSL CTXN3 CUBN CUEDC1 CUX2 CWC22 CWH43 CXCL8 CYB5A CYFIP2 CYP11A1 CYP3A5 CYP4F8 CYRIA CYTL1 DAB1 DAB2IP DAZAP1 DAZL DBNDD1 DCAF15 DCAF5 DCHS1 DCHS2 DCLK1 DCLK2 DCPS DCTD DDIT4 DDX10 DDX18 DDX27 DDX59 DEAF1 DEFA3 DEFB129 DEFB131A DEFB132 DEFB134 DEK DENND10 DENND1B DENND2C DENND4B DENND6A DEPDC7 DEPTOR DEUP1 DEXI DGCR2 DGKB DGKD DGKG DGLUCY DHCR24 DHFR DHRS12 DHX35 DHX58 DHX8 DIDO1 DIP2B DIPK1B DISC1 DKK2 DKK3 DLG2 DLG3 DLGAP1 DLGAP2 DLL4 DMAC1 DMGDH DMRT2 DMRT3 DMRTA1 DNAAF19 DNAH11 DNAH17 DNAH5 DNAH6 DNAH7 DNAH9 DNAJA1 DNAJB11 DNAJB6 DNAJC22 DNAJC8 DNER DNMBP DNTTIP2 DOCK1 DOCK10 DOK5 DOP1B DPF1 DPH3 DPH7 DPP3 DPP6 DPT DPY19L4 DSC1 DSCAM DST DTNB DTX1 DTX2 DTX3L DTYMK DUSP5 DUSP6 DYNC1H1 DYNC2H1 DYNC2I1 DYSF E2F8 EBAG9 EBF2 EBF3 EBPL ECD ECE1 ECRG4 EDN1 EDN2 EDNRA EED EEF2 EEPD1 EFCAB6 EFHB EFNA5 EFR3B EFTUD2 EGFR EGLN1 EHF EID2 EIF3L EIF4E3 EIF4EBP2 ELAPOR1 ELAVL1 ELMO1 EMB EML2 EML4 EMP1 EN1 ENAM ENC1 ENG ENHO ENO4 ENOX1 ENPEP ENPP1 ENPP6 ENPP7 EP300 EP400 EPAS1 EPB41L2 EPB41L3 EPB41L4A EPC2 EPCAM EPDR1 EPGN EPHA3 EPHA6 EPOP EPS15L1 ERBIN ERC1 ERCC4 ERG ERI3 ERICH1 ERRFI1 ERVFRD-1 ESR1 ESRRA ESYT1 ESYT2 ESYT3 ETAA1 ETF1 ETFA EVC EVI5L EVX2 EXD2 EXOC2 EXOC4 EXOG EXOSC3 EXOSC9 EXPH5 EXT2 EXTL1 EXTL2 EYS F13A1 FAABTP FAM107B FAM120B FAM124B FAM135B FAM13A FAM171A1 FAM174B FAM180A FAM216B FAM227B FAM234A FAM241B FAM3C FAM53A FAM81B FANCC FANCL FANK1 FAR1 FAR2 FARP2 FASN FAT1 FAT3 FAT4 FBXL4 FBXO15 FBXO22 FBXO38 FBXO39 FBXO5 FBXW8 FCHSD2 FDX1 FERMT2 FEZ2 FGD4 FGD5 FGF1 FGF12 FGF13 FGF23 FGR FHL2 FHOD1 FIBIN FIGLA FJX1 FKBP9 FLCN FLT1 FLYWCH1 FMN2 FNDC3A FNIP2 FOSL1 FOXB1 FOXI2 FOXK2 FOXN1 FOXN3 FOXP1 FPGS FRAS1 FRMD6 FSTL4 FTCDNL1 FTHL17 FTO FUT2 FXN G0S2 GAB1 GAB2 GABBR2 GABRB2 GABRB3 GABRG3 GABRQ GAD1 GADD45A GADD45G GADL1 GALC GALK2 GALNT10 GALNT13 GALNT14 GALNT16 GALNT3 GALR1 GAP43 GARIN2 GAS2 GAS7 GATAD1 GATAD2A GATB GBE1 GBX2 GC GCM1 GCNT2 GCNT4 GCOM1 GDI2 GFOD2 GFPT1 GFRA2 GGA1 GGNBP2 GGTA1 GHRHR GIMAP4 GIPC1 GIPC2 GIT1 GJA4 GJB6 GJD2 GJD4 GKN2 GLB1 GLDN GLG1 GLIS3 GLP1R GLRX2 GLS2 GLT1D1 GLTPD2 GLYR1 GM2A GMDS GMFB GMPR GMPS GNAO1 GNE GNG2 GNG4 GNPDA1 GNPDA2 GNS GOSR1 GPC5 GPC6 GPCPD1 GPD2 GPHN GPN2 GPR137 GPR141 GPR149 GPR157 GPR179 GPR26 GPR42 GPR45 GPR63 GPRC5C GPRC5D GPRIN2 GRAMD2A GRAP2 GRB10 GRIA4 GRID2 GRIK2 GRIK3 GRIN2A GRIN2B GRIP1 GRK4 GRM7 GRM8 GSAP GSC GSDMC GSK3B GSTK1 GTSF1L GUCA1C GUCY1A2 GYPC H1-0 H2AJ H2AZ2 H2BC12 H2BC17 H2BC5 H2BC6 H3-3B HACD3 HADHA HAPLN1 HAPLN2 HAPSTR1 HAT1 HAUS6 HBS1L HCCS HCN1 HDAC1 HDAC4 HDAC5 HDAC9 HDGFL1 HEATR6 HECTD4 HECW1 HEMK2 HERC4 HERC5 HERC6 HEYL HFM1 HHAT HHLA2 HIP1R HIVEP2 HIVEP3 HK3 HLA-A HLA-C HLA-DQA2 HLA-E HLF HLX HMBOX1 HMG20A HMGA1 HMGB1 HMGCLL1 HMX3 HNRNPA3 HOMER2 HOXA1 HOXC5 HPR HPS1 HPS5 HPSE HS3ST1 HS3ST4 HS3ST5 HS6ST1 HSDL2 HSP90AA1 HTATIP2 HTN1 HTR1B HTR1E HTT HUNK HUS1B HYDIN HYLS1 ICOS IDE IDH3B IER5 IFFO2 IFI27 IFI6 IFNA14 IFNAR1 IFNAR2 IFT122 IFT22 IFT46 IFT54 IGF1 IGFBP2 IGSF10 IGSF11 IGSF9B IL12A IL12RB1 IL17REL IL1R2 IL27RA IL33R IL36R IL6 IMMP1L IMMP2L IMPA2 IMPG1 IMPG2 INAFM1 INHBA INIP INKA1 INO80D INPP4B INPP5A INSC INSIG2 INTS10 INTS7 IP6K1 IP6K2 IPMK IQCK IQGAP1 IQSEC1 IQSEC3 IRAG1 IRF1 IRF2 IRF9 IRX1 ISG20 ISLR ISOC1 ITGA1 ITGA11 ITGAE ITGAV ITGBL1 ITIH5 ITK ITM2B ITPK1 ITPRID1 IYD JADE1 JAK1 JAKMIP2 JARID2 JOSD1 JPH2 KALRN KANK1 KANSL3 KASH5 KAT14 KAT6A KBTBD8 KCNB1 KCNG4 KCNH1 KCNH5 KCNIP1 KCNIP4 KCNJ12 KCNJ18 KCNJ2 KCNJ5 KCNJ6 KCNJ9 KCNK1 KCNK10 KCNK13 KCNK2 KCNK3 KCNMA1 KCNMB2 KCNMB4 KCNN2 KCNN3 KCNS2 KCNS3 KCNU1 KCTD6 KCTD8 KDM4C KHDRBS2 KHDRBS3 KHNYN KIAA0232 KIAA1217 KIAA1671 KICS2 KIDINS220 KIF13A KIF16B KIF1B KIF20A KIF3C KIF5C KIZ KL KLB KLF10 KLF13 KLF16 KLF4 KLF6 KLHDC7A KLHDC8A KLHL11 KLHL12 KLRG1 KMT5B KRAS KRT18 KRTAP2-4 KRTAP5-11 KY LACC1 LACTB2 LAMC1 LAP3 LARGE1 LATS2 LAX1 LBHD2 LCLAT1 LCN9 LCOR LCP2 LDB1 LDB2 LDLRAD3 LDLRAD4 LHFPL6 LHX3 LIAS LIMCH1 LIMD1 LIMK2 LIMS2 LIN28A LINGO1 LINGO2 LINS1 LIPG LIPM LMBR1 LMBRD1 LMNB1 LMNTD1 LMX1B LOC105369591 LOC105369669 LOC112694756 LONRF1 LONRF2 LPAR3 LPP LRATD1 LRATD2 LRBA LRCH1 LRCH3 LRCOL1 LRFN1 LRFN3 LRGUK LRIG1 LRMDA LRP1B LRP3 LRP5 LRPPRC LRRC20 LRRC28 LRRC53 LRRC59 LRRC66 LRRC73 LRRN1 LRRTM1 LSAMP LSM4 LST1 LTBP1 LTBR LTK LY6H LY75 LYG1 LYN LYPLAL1 LYRM1 LYSMD4 LYST LYZL1 LZTS3 MACF1 MACROD2 MACROH2A2 MAGI1 MAGI3 MAML1 MAN1C1 MAN2A1 MAP1LC3A MAP2 MAP3K19 MAP3K21 MAP3K7 MAP4 MAPK10 MAPK4 MAPKAPK5 MAPRE3 MARCHF1 MARCO MARVELD1 MARVELD3 MAST3 MAST4 MAT2A MATN1 MB MB21D2 MBD2 MBLAC1 MC3R MC5R MCF2L MCF2L2 MCOLN2 MCPH1 MCTP1 MCTS1 MCUB MDGA1 MDGA2 MDH2 MDM4 MDP1 MECOM MECR MED1 MED12L MED13L MED24 MED27 MED6 MEGF10 MEI4 MELK MERTK METTL26 MEX3C MFN2 MFSD2A MFSD6 MGARP MGAT5 MGMT MGST1 MIA2 MIA3 MICAL2 MICAL3 MICU3 MINAR1 MINAR2 MINDY3 MIPEP MISP MKNK1 MKNK2 MKRN2OS MKX MLEC MLKL MLLT10 MLLT3 MLPH MMP24 MMS19 MMUT MN1 MPC1 MPHOSPH9 MPLKIP MPP1 MPPED2 MPRIP MPV17L2 MREG MRGBP MRM2 MROH2A MRPL1 MRPL28 MRPL36 MRPL45 MRPL50 MRPS10 MRPS22 MRPS27 MRPS30 MRPS31 MRPS5 MRTFA MRTFB MS4A10 MS4A2 MSH2 MSI2 MSRA MTA3 MTAP MTCH1 MTCL2 MTDH MTERF1 MTFR1 MTMR9 MTNR1A MTR MTREX MTRF1 MTRR MUC17 MUC22 MUC7 MUSK MVB12B MVK MYCN MYH10 MYH11 MYH14 MYL12A MYLK4 MYO16 MYO1B MYO5A MYO5B MYO7B MYOCOS MYOF MYOZ3 MYRF MYRIP MYT1 MYT1L NAALADL1 NAB1 NABP1 NADK2 NADSYN1 NAE1 NANS NAP1L2 NAPB NAT10 NAT9 NAV1 NAV2 NAV3 NAXD NBEA NCAPH NCBP3 NCDN NCMAP NCOA2 NCOA3 NCOA7 NDFIP2 NDST4 NDUFA12 NDUFB1 NEBL NEDD4 NEDD4L NEDD9 NEGR1 NEK7 NELFB NELL1 NEU3 NEUROD4 NFATC2 NFATC4 NFE2L1 NFE2L2 NFIA NFIB NFYC NHLRC1 NHLRC2 NHSL1 NHSL3 NIBAN3 NID1 NID2 NINJ2 NKAIN1 NKAIN2 NKX3-1 NLE1 NLN NLRC4 NLRP1 NLRP4 NME2 NMNAT2 NMU NOAZFP NOG NOL11 NOP58 NOS1 NOS1AP NOVA1 NOX5 NPAP1 NPAS2 NPAS3 NPFFR2 NPR2 NPRL3 NPTX2 NR1D1 NR2E3 NR2F2 NR3C2 NR4A1 NR4A3 NR5A2 NRAS NRBP1 NRCAM NRF1 NRG1 NRG3 NRP1 NRSN1 NRXN3 NSD2 NSD3 NSG2 NSMCE3 NSMCE4A NT5DC4 NTM NTNG2 NTRK2 NUAK1 NUAK2 NUBP2 NUBPL NUDT12 NUDT16L1 NUDT17 NUDT2 NUF2 NUMB NUP42 NUP93 NXN NXPE2 NXPH1 NYAP2 OCA2 OCIAD1 OLFM1 OLFML2A OLFML3 OLIG3 OMA1 OPA1 OPALIN OPCML OPRK1 OPRM1 OR10A5 OR10D3 OR10S1 OR13A1 OR13D1 OR1L3 OR1Q1 OR2D3 OR51E1 OR56B4 OR5B12 OR6C75 OR6S1 OR7G2 OR8B2 OR9Q1 ORAI1 ORAI2 ORC3 OS9 OSBPL10 OSBPL1A OSCP1 OSTF1 OSTM1 OTOL1 OTOR OTUD1 OTUD3 OTUD4 OTX2 P2RX5 P3H1 PABPC3 PACS1 PACSIN2 PAK4 PALLD PALM2AKAP2 PAPOLB PAPPA2 PARD3 PARD3B PARP16 PARP8 PAX2 PAX3 PAX5 PBK PBX1 PBX4 PC PCDH15 PCDH18 PCDH7 PCDHAC1 PCLO PCNX1 PCNX2 PCOLCE2 PCP4 PCSK6 PDCD11 PDE11A PDE1A PDE4B PDE4D PDE7B PDGFA PDGFB PDGFD PDLIM5 PDLIM7 PDP1 PDXDC1 PDZD2 PDZRN3 PEAK1 PELI2 PELP1 PER1 PEX2 PEX7 PFKFB4 PFN2 PGAP2 PGAP4 PGCKA1 PGD PGK1 PGM1 PGP PHACTR1 PHACTR3 PHACTR4 PHC1 PHF20 PHGDH PHKB PHLDA3 PI16 PI4K2B PI4KA PI4KB PIAS1 PIEZO2 PIGV PIP4K2A PIP5K1B PITRM1 PKD1L1 PKNOX2 PKP2 PLA2G3 PLAC8 PLAG1 PLCB1 PLCB2 PLCB4 PLCL1 PLCL2 PLCXD3 PLEKHA6 PLEKHA7 PLEKHA8 PLEKHF1 PLEKHG1 PLEKHG6 PLG PLIN1 PLK2 PLN PLPP4 PLPPR1 PLPPR4 PLXNA2 PLXNA4 PMAIP1 PMM2 PNLIPRP3 PNPLA6 PNPLA7 PNPLA8 POFUT3 POLD1 POLN POLQ POLR2B POLR3E POR POTEA POU2F3 POU3F2 POU6F1 PPARGC1A PPFIA1 PPHLN1 PPM1D PPM1J PPP1R12A PPP1R12B PPP1R16A PPP1R36 PPP2R2B PPP2R2D PPP2R5E PPP3CA PPP3R1 PPP4R2 PPP4R4 PPP6R3 PRDM1 PRDM11 PRDM2 PRDM6 PRDM9 PRDX5 PRELID2 PREX1 PRICKLE1 PRIMPOL PRKAB1 PRKACB PRKCB PRKCE PRKCH PRKCZ PRKD1 PRKG1 PRKN PRKRIP1 PRMT1 PRMT7 PRMT8 PROKR2 PROM1 PROX1 PRPSAP1 PRPSAP2 PRR11 PRR20G PRR23E PRRC1 PRRC2A PSAT1 PSD PSD3 PSEN2 PSG7 PSKH1 PSMB1 PSMB2 PSMD12 PSMD2 PSMD3 PSME1 PSME3 PSMG1 PTCHD4 PTDSS1 PTF1A PTGDR PTGER2 PTGER3 PTGER4 PTGFRN PTK2 PTMS PTPDC1 PTPRA PTPRB PTPRC PTPRG PTPRJ PTPRK PTPRM PTPRN2 PTPRO PTPRR PTPRU PTPRZ1 PUM3 PURG PUS7 PUSL1 PVALB PXDNL PXK PYGM QKI R3HCC1L RAB11FIP4 RAB26 RAB31 RAB39B RAB6A RABGAP1L RAD17 RAD18 RAD51 RAD51AP1 RAD51B RAG1 RALB RALGPS1 RALYL RANBP17 RAPGEF1 RAPGEF2 RAPGEF5 RASGEF1B RASGRP3 RASSF5 RASSF9 RB1 RBBP6 RBFOX1 RBFOX3 RBL2 RBM19 RBM26 RBM47 RBM5 RBMS1 RBPJ RBPMS RBSN RC3H2 RCBTB2 RCE1 RCSD1 REEP1 REL RELL1 RELL2 RELN RERE RETN RETREG1 RFC3 RFFL RFTN1 RFX5 RGMB RGS12 RGS13 RGS14 RGS17 RGS6 RHBDD1 RHOQ RHOT1 RIC1 RIGI RIMBP2 RIMKLB RIN2 RIOK2 RNASEH2A RNF111 RNF113A RNF13 RNF14 RNF152 RNF166 RNF19B RNF212 RNF216 RNF217 RNF220 RNF24 RNF31 RNF44 ROBO1 ROBO3 ROR2 RP1 RPL11 RPL22 RPN1 RPRD2 RPRM RPS13 RPS6KA2 RPTOR RPUSD1 RRAGC RSF1 RSPO4 RTKN2 RTL5 RTN4 RTP1 RTP4 RTTN RUNX1 RUNX2 RWDD4 RYBP RYR1 RYR3 S100A7 SAA4 SAE1 SAMD12 SAMD4A SAMHD1 SAMM50 SBF2 SBK1 SBSPON SC5D SCEL SCGB2B2 SCIN SCML4 SCN4A SCRIB SDC2 SDCBP SDE2 SDF2 SDF2L1 SDHAF3 SEC14L1 SEC14L3 SELENOP SELENOW SEMA4B SEMA6D SEMA7A SENP2 SEPTIN10 SERAC1 SERGEF SERPINB12 SERPINB2 SERPINE3 SERPINI1 SERTAD1 SERTAD2 SET SETBP1 SETD6 SETD9 SF1 SF3B4 SFI1 SFMBT1 SFN SFRP2 SGCD SGMS1 SGPL1 SGPP1 SGTA SH2B1 SH2D1B SH3BGR SH3BP5 SH3GLB2 SH3RF1 SH3RF2 SHANK2 SHC3 SHC4 SHFL SHISA9 SHOX SHROOM4 SIAE SIAH1 SIDT1 SIK2 SIPA1 SIPA1L1 SIRAL2 SKAP2 SLC12A2 SLC12A3 SLC13A3 SLC13A5 SLC14A2 SLC15A4 SLC16A7 SLC1A2 SLC1A3 SLC1A4 SLC22A8 SLC25A25 SLC25A29 SLC25A30 SLC26A2 SLC27A4 SLC29A2 SLC2A11 SLC2A3 SLC30A9 SLC35D3 SLC35F1 SLC35F3 SLC36A3 SLC37A2 SLC38A10 SLC39A9 SLC44A1 SLC4A4 SLC5A4 SLC6A13 SLC6A15 SLC7A10 SLC7A6 SLC9A4 SLC9A8 SLC9D1 SLCO2A1 SLCO3A1 SLCO4C1 SLFN12L SLITRK4 SLITRK6 SMAD4 SMAD9 SMAP1 SMAP2 SMARCA4 SMARCB1 SMARCC1 SMC3 SMG6 SMIM31 SMOC1 SMPD1 SNAP91 SNRK SNRNP27 SNRPN SNTA1 SNTG2 SNX13 SNX18 SNX32 SNX5 SNX7 SNX8 SNX9 SOAT1 SOD3 SON SORCS2 SORCS3 SORL1 SORT1 SOX14 SOX5 SOX6 SP7 SPAG9 SPATA13 SPATA20 SPATA31C2 SPATS2L SPEN SPIDR SPIN1 SPINK14 SPNS1 SPNS3 SPOCK1 SPOCK3 SPON1 SPOP SPPL2A SPPL2C SPPL3 SPRR2E SPRY2 SPSB1 SPTLC1 SRD5A2 SRD5A3 SREBF2 SRRM4 SRSF6 SS18L2 SSBP3 SSPN ST18 ST3GAL1 ST3GAL2 ST6GALNAC5 ST8SIA3 STAC STAM STAMBPL1 STAR STARD10 STARD13 STAT1 STAT2 STAU2 STEAP1 STIL STK3 STK31 STK33 STK4 STKLD1 STMN1 STMN2 STON2 STOX2 STRN STX4 STXBP6 SUCLA2 SUPT20H SUPT5H SUSD6 SVEP1 SVOPL SYBU SYCP2L SYDE2 SYF2 SYK SYN2 SYN3 SYNCRIP SYNE1 SYNE2 SYNRG SYPL1 SYT10 SYT2 SYVN1 TAB2 TAC1 TACC2 TACR1 TAF11 TAF1B TAF1C TAFA1 TANC1 TANGO6 TAPBPL TARS3 TAS2R1 TAS2R41 TASOR TASP1 TBC1D14 TBC1D8 TBC1D9 TBCA TBCK TBL1XR1 TBPL1 TBX15 TBX21 TC2N TCAF1 TCF12 TCF3 TCTN3 TDP1 TDRD12 TDRD15 TEAD1 TECPR2 TECRL TECTA TEF TEKT3 TENM2 TENM4 TENT4A TEPSIN TERF1 TET1 TEX22 TEX46 TEX9 TFAM TFAP2C TFDP2 TFRC TG TGFBI TGM4 TGM6 THADA THAP1 THAP12 THBS2 THEM4 THNSL2 THRB THSD4 THSD7B TIAM1 TICRR TIFA TIMCC TIMM21 TINAG TJP2 TLCD4-RWDD3 TLE1 TLE2 TLE4 TLL2 TLN2 TLR3 TLR5 TLX1 TMA7 TMC5 TMEFF2 TMEM101 TMEM108 TMEM117 TMEM119 TMEM132B TMEM132E TMEM163 TMEM196 TMEM200A TMEM201 TMEM214 TMEM219 TMEM232 TMEM233 TMEM235 TMEM244 TMEM260 TMEM273 TMEM38B TMEM45B TMEM52B TMEM74 TMEM87B TMIGD3 TMOD2 TMPRSS11A TMPRSS15 TMTC1 TMTC4 TMX3 TNC TNFAIP1 TNFAIP3 TNFAIP8 TNFRSF10B TNFRSF10C TNFRSF11B TNFRSF19 TNFSF10 TNFSF18 TNFSF4 TNIK TNKS TNN TNNI1 TNPO2 TNRC18 TNRC6A TNRC6C TNS3 TOB2 TOE1 TOGARAM2 TOM1L1 TOMM40L TOX3 TP53I11 TP53I3 TPK1 TPRG1 TPST1 TPTE TRA2B TRABD2B TRAIP TRAK1 TRAP1 TRAPPC2L TRAPPC9 TREML1 TRIB2 TRIM14 TRIM2 TRIM44 TRIM56 TRIM66 TRIM9 TRPC1 TRPC6 TRPM3 TRPM4 TRPV4 TSACC TSFM TSGA10 TSLIG1 TSLP TSNAXIP1 TSPAN19 TSPAN3 TSPAN32 TSPAN5 TSPAN9 TSSK3 TTBK1 TTC13 TTC23 TTC28 TTC39B TTC39C TTC6 TTC7A TTI1 TTLL2 TTLL7 TUBA1A TUBA1B TUBB4A TUNAR TUSC2 TUSC3 TUT1 TUT4 TVP23C-CDRT4 TXN TXNDC11 TXNRD1 TXNRD3 TYW3 U2AF1L4 U2AF2 UACA UBALD1 UBAP1 UBE2D1 UBE2D2 UBE2E3 UBE2J1 UBE2Q2 UBE3C UBE3D UBN2 UBTF UCHL1 UGCG UHRF1 UHRF2 ULBP2 UNC13C UNC5C UNC5CL UNC80 UNCX UNG UQCRFS1 URAD URI1 USO1 USP10 USP13 USP18 USP34 USP4 USP48 USP49 UST UTP20 UTP25 VAPA VASH2 VAV3 VCL VCPIP1 VDAC1 VEGFC VGLL4 VIM VIPR2 VPS13B VPS13D VPS37B VPS4A VPS4B VPS54 VRK2 VWA5B1 VWA8 VWC2 VWDE WASF3 WASHC3 WASHC5 WDPCP WDR33 WDR45B WDR70 WFDC13 WFDC2 WHAMM WIPF3 WNT16 WNT4 WWC2 WWOX XDH XIRP2 XKR9 XPO7 XRCC1 XRCC5 XXYLT1 YEATS4 YES1 YIF1A YIF1B YJU2B YKT6 YPEL2 YTHDC2 YTHDF2 YWHAB YWHAZ ZBTB1 ZBTB16 ZBTB18 ZBTB20 ZBTB25 ZBTB34 ZBTB35 ZBTB41 ZBTB44 ZBTB48 ZBTB7B ZC3H11B ZC3H18 ZC3H3 ZCCHC4 ZDBF2 ZDHHC1 ZDHHC14 ZDHHC24 ZDHHC4 ZDHHC5 ZFAND3 ZFAND5 ZFP36L1 ZFP62 ZFP64 ZFPM2 ZFYVE16 ZFYVE26 ZMAT4 ZMIZ1 ZMYND8 ZNF107 ZNF112 ZNF135 ZNF138 ZNF148 ZNF184 ZNF19 ZNF217 ZNF227 ZNF236 ZNF24 ZNF248 ZNF263 ZNF276 ZNF331 ZNF343 ZNF362 ZNF385B ZNF407 ZNF428 ZNF48 ZNF507 ZNF511-PRAP1 ZNF516 ZNF517 ZNF526 ZNF532 ZNF536 ZNF543 ZNF554 ZNF587B ZNF608 ZNF609 ZNF618 ZNF620 ZNF624 ZNF672 ZNF692 ZNF7 ZNF773 ZNF774 ZNF783 ZNF786 ZNF800 ZNF821 ZNF852 ZNF865 ZNF92 ZNF93 ZNF98 ZNFX1 ZPLD1 ZRANB3 ZSCAN2 ZSWIM1 ZSWIM5 ZSWIM6 ZW10
Column: 41467_2026_77114_MOESM4_ESM.xlsx-SI_Data_1_10-Unnamed_16

Genes (1298): A4GALT AAGAB ABCA7 ABHD16A ABHD18 ABI3 ABITRAM ABL2 ABT1 ACBD4 ACP6 ACSF3 ACTR5 ACYP2 ADAM10 ADAM15 ADAM22 ADAMTS5 ADAR ADCK1 ADCK2 ADGRB3 ADNP2 ADO ADPRH AGPAT1 AHDC1 AIF1 AK5 AK8 AKAP10 AKAP3 AKIRIN2 AKR1C1 AKR1C3 ALDH2 ALDH5A1 ALDH7A1 ALG14 ALG9 ALKBH2 ALKBH5 ALOX5AP ALPK3 AMT ANAPC5 ANAPC7 ANKHD1-EIF4EBP3 ANKMY1 ANKRD10 ANKRD13A ANKRD31 ANKRD36 ANKRD36B ANKRD39 ANKRD44 ANKRD45 ANO10 AP2A2 AP3B2 AP4B1 AP4E1 AP5B1 APOE AQP6 AQR ARFGAP3 ARHGAP1 ARHGAP27 ARHGAP45 ARHGEF25 ARID5B ARL14EP ARL17A ARL17B ARMC10 ARPC3 ARPP21 ARSA ASPDH ATF6B ATG14 ATG16L1 ATL2 ATL3 ATP23 ATP5MC3 ATP6V0D1 ATP6V1G2 ATP8A1 ATP8B2 ATPAF2 ATRIP AVEN B3GAT1 B4GALNT1 B4GALNT4 B4GALT2 B4GAT1 BAG6 BBS7 BCL2L15 BCO2 BDH2 BEND4 BLOC1S3 BLOC1S5 BLTP1 BMP6 BMP7 BORCS6 BRAF BRD2 BRINP2 BRMS1 BTBD1 BTBD7 BTN2A1 BTN2A2 BTN3A1 BTN3A2 BTN3A3 BYSL C11orf68 C12orf76 C15orf40 C1D C1QL3 C1QTNF4 C2orf92 C3orf18 C3orf62 C4A C4B C4orf33 C5orf34 C5orf63 C6orf136 CAB39L CACNB2 CACYBP CADM1 CAMK2N1 CAMKK2 CANX CAP2 CAPN10 CARD9 CARMIL1 CARMIL3 CATSPER2 CC2D1A CCDC126 CCDC148 CCDC152 CCDC175 CCDC191 CCDC24 CCDC25 CCDC32 CCDC6 CCDC68 CCDC85B CCDC88B CCHCR1 CCL28 CCND2 CCND3 CCNDBP1 CD14 CD151 CD276 CD36 CD40 CD46 CD53 CDAN1 CDC34 CDH1 CDH13 CDK10 CDT1 CEBPZ CEBPZOS CELF1 CENPE CERS5 CERS6 CFAP43 CFAP57 CFAP74 CFB CFL2 CGREF1 CHADL CHCHD2 CHD1L CHMP1A CHRD CHRM3 CHRM5 CHRNA2 CHRNB2 CHST1 CHST2 CHTOP CIMIP6 CKMT1B CLASP2 CLCN2 CLEC2L CLUH CMTM6 CMTR2 CNN2 CNNM4 CNOT7 CNRIP1 COG2 COG4 COG8 COL19A1 COL6A1 COL6A2 COL9A3 COPE COX14 COX17 COX8A CPEB1 CPNE1 CPNE6 CPNE7 CPPED1 CPS1 CPSF1 CR1 CRAT CREB3L4 CRHR1 CRK CRLF1 CRYAB CSDC2 CSDE1 CSNK2B CSRP2 CSTF1 CSTPP1 CTC1 CTDNEP1 CTDSPL CTSB CTSF CUL9 CUZD1 CYB561 CYP26B1 CYP7B1 D2HGDH DALRD3 DARS2 DBF4 DBNDD1 DCAF4L1 DCC DCLK3 DCLRE1B DCTN2 DDAH2 DDIT3 DDR1 DDX19A DDX39B DEDD DEF8 DENND2A DEPDC1B DGKQ DHFR2 DHODH DHPS DHRS13 DHRS4 DHRS4L2 DHX16 DHX35 DHX38 DIABLO DIP2A DIP2B DIPK2A DIS3L DKK1 DMAP1 DMGDH DNAAF10 DNAJC18 DNAJC4 DNAJC5 DNM2 DNPH1 DOC2A DPF2 DPH1 DPP3 DPP4 DPYSL5 DRAM2 DRC4 DRD1 DRG2 DSTN DUS2 DXO EBNA1BP2 EBPL ECE2 ECHDC3 EEF1A2 EEF1AKMT3 EEFSEC EFCAB6 EFHB EFL1 EFNA1 EFTUD2 EHD1 EHMT2 EID3 EIF3B EIF4G1 ELL ELOVL1 ELOVL7 ELP1 ELP3 EMC7 EMC9 EML2 EML6 EMSY ENDOD1 EPB41 EPB42 EPC1 EPHX2 EPM2AIP1 EPN2 EPS8L2 ERCC2 ERCC4 ERCC8 ERI1 ESAM ESCO2 ESR1 ESR2 EXO5 EXOC4 EXOC6B EXOSC6 FAHD2B FAM114A2 FAM131A FAM135A FAM167A FAM177A1 FAM20B FAM216A FAM221A FAM53C FANCA FANCL FAXDC2 FBXO34 FBXO5 FERMT3 FES FGD6 FGF2 FIBP FKBP2 FLOT1 FLRT1 FMC1 FMO5 FNDC4 FNTB FOLH1 FOXG1 FOXN2 FOXP1 FOXP4 FPR1 FREM3 FRMD4B FTCD FTCDNL1 FTSJ3 FURIN GABRA4 GALNS GALNT10 GARIN1A GATAD2A GATC GATD1 GBE1 GCC1 GCDH GCH1 GCNT4 GCSH GDI2 GEMIN7 GIGYF1 GIPC2 GIT2 GJD2 GLB1L2 GLDN GLE1 GLI4 GLRX2 GLT8D2 GLTP GMEB1 GMPPB GNE GNL1 GOLGA6L4 GOLGA8A GOLGA8B GPAA1 GPAT4 GPD1L GPN1 GPNMB GPR137 GPX1 GPX4 GRAMD1A GRM3 GRM8 GSDME GSTZ1 GTF2H4 GTF3C2 GUCY1A1 GYPA GYPE H1-2 H1-3 H2BC12 H2BC4 H4C11 H4C3 H4C8 HACD1 HARS2 HAX1 HDDC3 HEMK1 HEXB HIBADH HIC1 HIGD1B HIPK1 HIVEP1 HIVEP2 HLA-A HLA-B HLA-C HLA-DMA HLA-DMB HLA-DPA1 HLA-DQA1 HLA-DRA HLA-DRB1 HLA-E HLF HMGCR HMGCS1 HOMER1 HOMER2 HPR HRAS HSD17B6 HSPA1A HSPA1B HSPA1L HSPD1 HYAL1 HYAL3 HYDIN HYI IER3 IFI27L1 IFI27L2 IFIT5 IFT56 IFT57 IGDCC4 IK IL34 INO80E INPP4B INPP5D INSYN1 INTS1 INTS8 IP6K2 IPO13 IQCH ITGA1 ITGA9 IVD JAM3 JRK KANSL1 KANSL1L KANSL3 KAT2B KATNAL1 KATNBL1 KCNA5 KCNK12 KCNN3 KCNS1 KDM2B KDM3B KHNYN KIAA0825 KIAA0930 KIAA1143 KIAA1549 KIF13A KIF15 KIF17 KIF20B KIF21B KIZ KLC1 KLF12 KLF16 KLHL24 KLHL26 KMT2E KNSTRN KPNA3 KPTN KRABD1 KRABD2 KRTCAP2 KYAT3 L3HYPDH LAMP1 LAMTOR5 LANCL1 LARP1B LARS2 LEPR LETMD1 LMBRD1 LONRF1 LPCAT4 LRCH3 LRFN2 LRFN5 LRGUK LRP1 LRP4 LRPAP1 LRRC19 LRRC37A LRRC37A2 LRRC43 LRRC53 LRRFIP2 LSM14A LSS LST1 LTAP1 LY6E LY6G5B LY6H MACROD1 MADD MAGI3 MAIP1 MAN2B1 MAP1A MAP2K5 MAP3K11 MAP3K13 MAP9 MAPDA MAPK3 MAPKBP1 MAPRE3 MAPT MARS2 MAU2 MBLAC1 MC1R MCHR1 MCM3AP MCM4 MCOLN1 MDK MED7 MED8 MEPCE METTL16 MEX3B MFAP3 MFHAS1 MGP MICA MICALL2 MICU3 MIMS2 MINDY2 MLH1 MLLT10 MLXIP MMRN1 MON1A MORN1 MOV10L1 MPPED2 MRNIP MRPS14 MRPS33 MSH6 MSRA MST1 MTAP MTHFD1 MTIF2 MTMR4 MTMR7 MTRF1 MTX1 MTX3 MUC12 MUS81 MVK MYL5 MYO15A MYO1C MYO5A MYO5C NAA16 NAA80 NALCN NAMPT NCKIPSD NCOA5 NDFIP2 NDST3 NDUFA2 NDUFA9 NDUFAF2 NDUFAF6 NDUFAF7 NDUFB2 NDUFS2 NEIL2 NEMP1 NEU1 NEURL2 NEXN NFATC3 NGEF NICN1 NIP7 NIPSNAP1 NIPSNAP2 NIT1 NMD3 NME1 NME1-NME2 NME2 NME5 NMRK1 NMT1 NOB1 NOP10 NOP14 NOTCH4 NOXRED1 NR1H3 NR2C2AP NRBF2 NRP1 NRXN2 NSF NSUN2 NSUN6 NT5DC3 NUP42 NUP50 OLA1 OLFML3 OPA3 ORC5 OSMR OTUD3 P2RX4 P2RX7 P4HTM PAAF1 PABPC1L PACS1 PACSIN2 PACSIN3 PAH PALS2 PAMR1 PAPPA2 PBXIP1 PC PCBP3 PCDHA10 PCDHA11 PCDHA12 PCDHA13 PCDHA2 PCDHA4 PCDHA6 PCDHA7 PCDHA8 PCDHA9 PCDHAC2 PCDHB10 PCDHB13 PCDHB2 PCDHB3 PCDHB7 PCDHB8 PCDHB9 PCGF3 PCID2 PCK2 PCNT PCNX1 PCNX4 PCOLCE2 PCP4L1 PDCD6IP PDE6B PDF PDGFD PDGFRL PDIA3 PEX10 PEX11G PEX3 PEX6 PFAS PFKFB4 PGBD1 PGM3 PHACTR2 PHACTR4 PHB1 PHF3 PHLDA3 PHLPP2 PHTF1 PIDD1 PIGG PIGT PILRA PILRB PINX1 PIP4K2C PIP4P1 PLA2G15 PLCB2 PLCB3 PLCG2 PLCH2 PLCL1 PLCL2 PLEC PLEK PLEKHA1 PLTP PLXNA4 PMVK PNMA8A PNO1 PNOC PNPLA2 PNPLA5 PNPLA6 POC5 POFUT3 POGLUT1 POLA2 POLD1 POLR1E POLR1G POLR1H POLR2E POLR2I POLR2L POLR3H POMC POP4 PPCS PPDPF PPM1G PPOX PPP1CA PPP1R11 PPP1R13B PPP1R14B PPP1R16B PPP1R18 PPP1R21 PPP1R36 PPP1R3C PPP2R2B PPP2R3C PPP3R1 PPP4R4 PPT2 PRDM11 PRIM1 PRKAR2A PRKCB PRKD1 PRKD3 PRMT7 PROS1 PRPH2 PRRC2A PRRT1 PRSS12 PRXL2B PSMB8 PSMB9 PSMC3 PSMD2 PSMD8 PSME4 PSMG3 PTAFR PTBP2 PTK2B PTK7 PTPN22 PTPRJ PUS3 PYGL QPCT QPCTL QPRT QRICH1 QTMAN RAB27B RAB3D RAB6A RABGAP1L RABGGTA RACGAP1 RAD51C RALGAPA1 RALGPS1 RANBP10 RAP2B RASA1 RASAL2 RASGRP1 RASGRP2 RASSF7 RBFA RBM11 RBM15 RBM4B RBM5 RBM6 RBMS3 RCBTB1 RCCD1 REEP2 RELA REV3L REX1BD RFTN1 RHOA RILP RIN1 RMI2 RNASE1 RNF111 RNF123 RNF180 RNF34 RNF39 RNF4 RNF5 RNH1 RPA1 RPA3 RPL12 RPL13 RPL23 RPLP2 RPP21 RPS18 RPS27 RPS6KA2 RPS6KB2 RRBP1 RRP7A RSU1 RTF2 RTKN2 RTL6 RTN4 RUNX1T1 RWDD3 S100A1 S100A8 S100A9 S100B SAAL1 SACK1D SAMD15 SANBR SART1 SAXO2 SCARA3 SCARA5 SCCPDH SCG3 SCN3A SCN9A SCRN3 SDC4 SDHAF1 SEMA3F SEMA5A SEPTIN1 SEPTIN2 SERGEF SERPINA1 SETDB2 SEZ6 SF3B1 SF3B2 SF3B3 SFXN5 SGCD SGCZ SH3BP2 SH3RF3 SHISA5 SHMT1 SIKE1 SIRT3 SKA2 SKIC2 SLC12A6 SLC12A9 SLC16A10 SLC25A24 SLC25A40 SLC26A1 SLC26A6 SLC29A2 SLC30A9 SLC35A1 SLC35C1 SLC37A3 SLC39A12 SLC39A7 SLC39A8 SLC43A2 SLC44A3 SLC49A3 SLC4A1AP SLC66A2 SLC7A6 SLC9A2 SLC9B1 SLC9C2 SLF1 SLTM SMAD3 SMAP1 SMAP2 SMIM17 SMIM18 SMPD3 SMYD4 SNAPC1 SNAPC5 SNCA SND1 SNF8 SNORC SNRPD2 SNTG2 SNW1 SNX15 SNX19 SNX32 SNX7 SOAT1 SOBP SOD3 SOX5 SPA17 SPAG9 SPATA2L SPATA33 SPATA7 SPATC1L SPCS3 SPECC1 SPG7 SPHKAP SPIDR SPIRE2 SPOCK1 SPPL2A SPTB SPTLC2 SQSTM1 SRA1 SRBD1 SRD5A1 SRPK2 SRR SRSF4 SSR2 SSU72 STAG3 STAT6 STK31 STK39 STK4 STMN4 STN1 STOML1 STON1 STRC STUM SULT4A1 SUMF2 SYMPK SYS1 SYT12 SYT13 SYT16 TALDO1 TANC2 TAOK1 TAP2 TAPBP TAX1BP1 TBC1D10C TBC1D17 TBC1D2 TBC1D9B TBCB TCAIM TCEA2 TCFL5 TCHP TCIM TCTN1 TDG TDP2 TDRD5 TDRD7 TDRD9 TEK TENT4A TERF2 TEX264 TFB2M THBS1 THBS3 THRB TIE1 TIGAR TIMM22 TIPIN TLCD4 TLL1 TMA7 TMEM107 TMEM125 TMEM131 TMEM161B TMEM167A TMEM17 TMEM200A TMEM219 TMEM245 TMEM259 TMEM33 TMEM59L TMEM80 TMPRSS5 TNIP2 TNKS TNXB TOGARAM2 TOLLIP TOM1L2 TOMM34 TOMM40 TOP1MT TOP3A TOP6BL TOR2A TOR3A TP53BP1 TP53INP1 TPH1 TPM3 TRA2A TRAF4 TRAIP TRANK1 TREM2 TREX1 TRIM13 TRIM24 TRIM26 TRIM27 TRIM33 TRIM35 TRIM37 TRIM46 TRIM69 TRPM7 TRPT1 TSFM TSNAXIP1 TSPAN2 TSPAN4 TSPOAP1 TTBK2 TTC12 TTLL1 TUBB TUBGCP4 TULP4 TXNL4A TXNL4B TYW5 U2SURP UBA52 UBAP2L UBE3B UBE3D UBR2 UCKL1 UCN UCP2 UMAD1 UNC119 UNC45A UNG UPP2 UQCC6 USP17L7 USP22 USP28 USP38 USP4 USP8 UTP18 UVSSA VAMP2 VARS1 VARS2 VAV3 VEZF1 VGF VILL VPS29 VPS37A VPS4A VPS9D1 VSIR VWA5B2 VWA7 WBP2NL WDHD1 WDR17 WDR18 WDR55 WDR6 WDR73 WDR76 WDR97 WFS1 WHAMM WHR1 WIPF1 WNT3 WSCD2 WWP2 XAB2 XKR6 XRN2 YBEY YIF1A YJEFN3 YOD1 YPEL1 YWHAB YY1AP1 ZBTB12 ZBTB35 ZBTB43 ZBTB9 ZC3H10 ZC3H3 ZC3HAV1L ZCCHC4 ZCCHC7 ZCWPW1 ZDHHC14 ZDHHC17 ZDHHC2 ZDHHC24 ZFP41 ZFP57 ZFP82 ZFP90 ZFPL1 ZKSCAN3 ZKSCAN4 ZKSCAN7 ZKSCAN8 ZMAT2 ZMAT4 ZNF101 ZNF14 ZNF165 ZNF23 ZNF276 ZNF302 ZNF322 ZNF35 ZNF382 ZNF420 ZNF440 ZNF445 ZNF461 ZNF491 ZNF501 ZNF502 ZNF547 ZNF568 ZNF571 ZNF573 ZNF585A ZNF585B ZNF607 ZNF623 ZNF625 ZNF652 ZNF660 ZNF69 ZNF691 ZNF770 ZNF787 ZNF790 ZNF793 ZNF800 ZNF804A ZNF823 ZNF835 ZSCAN12 ZSCAN16 ZSCAN2 ZSCAN21 ZSCAN23 ZSCAN26 ZSCAN29 ZSCAN31 ZSCAN5A ZSCAN9 ZSWIM3 ZSWIM6 ZWILCH
Column: 41467_2026_77114_MOESM5_ESM.xlsx-SI_Data_2_3-Unnamed_1

Paper: PMC13616973 (part 3 of 5)
